Paper: PMC4268052
Source: Rummagene, which extracts columns of genes from supplementary tables. Genes are given as human symbols even where the study used another organism, and not in the table's order.

Column: v1.xml-Table_1-Human_gene
Genes (8): DISP1 FOXH1 GLI2 NODAL PTCH1 SHH SIX3 ZIC2

Column: v1.xml-Table_1-Human_locus
Genes (6): DISP1 GLI2 SHH SIX3 TGIF1 ZIC2
